Paper: PMC13658584
Source: Rummagene, which extracts columns of genes from supplementary tables. Genes are given as human symbols even where the study used another organism, and not in the table's order.

Column: SupplementaryFile2.xlsx-Table_S1-Table_S1_Details_of_the_502_DEGs_identified_in_the_merged_GSE75214_and_GSE186582_dataset
Genes (496): CDH11, SAMD9L, AKR1B10, PEPD, THSD4, ABCG2, TUBAL3, COL6A3, DUOX2, IFITM3, CLEC4E, ADAMTS2, DUSP4, FKBP11, SPP1, WARS1, LCN2, TSPAN12, FOXD1, SLC6A20, INHBA, BASP1, NPC1L1, ABHD12, WNT5A, SERPINE1, ABCC2, EPHX2, SLC17A4, PHEX, KHK, FLVCR1, APOC3, CYP2C8, FAM151A, SLC39A4, SMPDL3A, HBB, BMP8B, MNDA, PLA2G7, NFKBIZ, RHOBTB2, MZB1, RMND1, MMP7, FPR1, SLC13A1, PXDN, CYP3A4, F2RL2, BGN, DMBT1, CSF3R, TRPM6, SPARC, TDO2, CFI, CXCL10, GZMB, TLCD4, TFF1, PADI2, ADM, AREG, SUSD2, KCNJ13, DEPDC7, THBS1, ENPP3, ALDOC, CD274, TIMP1, AK1, GDPD2, RPS6KA2, TMEM252, ZG16, LIN7A, CLDN1, FOXQ1, FABP2, AQP3, CDKN2B, SLC2A5, SLC28A2, TRHDE, NELL2, GOLT1A, MAOB, PRKG2, NAGS, IL1A, RBP4, S100P, MRO, SLC22A4, MMP1, ACSL4, CYP2S1, CYP2J2, AADAC, SI, IGSF6, RGS1, NEXN, PIM2, CEACAM6, GCG, MYO1A, TSHZ2, VIL1, SLC6A19, C4BPB, NAALADL1, FBP1, SLC5A9, C2, GABRA2, HSD17B2, CA1, GBP1, CDHR1, REEP6, GBP5, EGR3, DEGS2, CRIP1, FZD7, IL1RN, MCAM, PFKFB3, ESRRG, CCN2, ACE2, CYP4F2, LEAP2, SLC7A5, PRAP1, PCDH17, HSD11B2, PHLDA1, SDR16C5, MTHFD2, SOWAHA, TM6SF2, CKAP4, CXCL11, BST2, CEACAM7, GAL3ST1, MT1M, APOLD1, KL, ANKRD36, GRAMD1C, IL6, GUCA2B, FDCSP, PFN2, ANKRD40CL, VCAN, NR4A3, LPL, LAMA4, AQP9, ADAMTS1, PROK2, TNFSF13B, SERPINB9, SPMIP6, BEND7, ACTN1, MGP, IDO1, UGT3A1, SLC3A1, BACE2, SELE, GBP4, SERPINA3, NLRC5, EGR1, S100A8, CHMP4C, GPX8, SEMA3G, IGFBP5, MS4A8, MTTP, GDA, FCGR2A, MXRA5, CLDN18, SOD2, SERPING1, SLC6A14, COL5A2, LRRC19, CYP2C18, CXCL1, CUBN, TM4SF5, MEP1A, BCAT1, VWF, RAB31, PNLIPRP2, SLC5A12, SLC2A2, SLC19A3, CCL2, AQP11, NGEF, TMEM158, AGXT2, C1R, IL1R2, LILRA5, DAB1, SLC39A5, EDN2, CHGB, FMO1, AMN, SCIN, MT1G, RGS13, SLC51B, SLC23A3, ENPEP, SULT2A1, MOGAT2, S100A12, C17orf78, GNG4, FABP6, SLC13A2, S100A11, ENTPD5, ADAMTS5, MELTF, NR4A2, SLC23A1, ANXA10, CHP2, MUC4, GBA3, CXCL6, CXCL2, PECAM1, MAF, PLA2G12B, IL17RB, SSTR1, CLIC6, LGR5, PCK1, ANGPTL2, FMO5, INPP5J, ACE, PDZK1, IFITM2, SFRP5, EGFL6, SLC26A3, CHN2, RGS5, SLC22A5, LAMP3, BPHL, TM4SF4, DHRS7, CPO, FGR, DPEP1, SLC15A1, KCND3, DPP4, PHYHIPL, RAB17, SLC51A, ANXA13, ZNF91, SLC2A3, SLC1A1, APOA4, IYD, AKAP19, STAU2, MAP7D2, RUNDC3B, APOA1, CDC25B, CMBL, DNAJC14, ACSL1, C1orf210, TMPRSS3, OAT, LPCAT1, SMIM24, PTGS2, ASPA, SELL, TRIB2, CR2, ADGRF1, ASPHD2, DHDH, CEMIP, MMP3, RNF128, ADGRE2, HMGCS2, CCL4, PRLR, COL4A1, CLRN3, CCN4, LITAF, HK2, RCN1, TREH, ARG2, PLAU, CYP4F12, EFNA1, LAMA1, CA2, MT1F, REG1B, CXCL9, SULF2, NCF2, RETSAT, CXCL3, ALDOB, CMTM2, SLAMF7, COL3A1, SLPI, DHRS11, TPH1, LUM, DUOXA2, SLC7A11, DDC, CLEC4A, PKIB, PTGR1, SLC7A9, GUCY2C, HSD3B1, PLAAT2, LPCAT3, MGAM, TNFAIP6, MMP2, TMEM37, ADRB1, CTHRC1, JAK3, CYP2B6, PLB1, PDE4B, HNF4G, MUC1, ADGRL4, AOC1, PDPN, VNN2, ABCB1, PLAUR, SLC52A3, APOB, PLS3, PRR15, PYY, OSR2, NUCB2, FABP1, HCAR3, ACOX2, THY1, CYP4F11, CLDN8, CREB3L3, CBS, TLR8, CD55, CNGA1, GPR15LG, FSTL1, CTSK, SOAT2, CXCR2, FOLH1, ALPI, PTPRR, MMP10, SLC28A1, MEP1B, CLCA4, GREM1, GIP, APOM, COL1A2, CEACAM5, RBP2, SLC10A2, CPNE2, IER3, LGALS2, IL13RA2, PDZK1IP1, STEAP4, CHI3L1, EPB41L4B, CCN1, UGT2A3, STAT1, TINAG, NAMPT, LY96, NEUROD1, PIK3R3, G0S2, IRAK3, CDHR2, FPR2, TFEC, NTS, MME, SLC6A4, ISX, BPIFB1, NR1H4, BCL2A1, C5AR1, G6PC1, CFB, THBS2, LOXL2, XPNPEP2, MALL, SOCS3, SLC17A8, IL1B, TREM1, MUC17, PGM2L1, PGC, TFPI2, COL1A1, WWTR1, PHLPP2, NOS2, TDP2, CDHR5, NAAA, EDN3, CYBRD1, GPR160, HTRA1, DNASE1, ADIRF, SLC5A1, OTC, PAQR5, CALHM6, TCN2, CCL28, PXMP2, TCN1, CXCL8, CD24, PI3, TKFC, S100A9, MMP12, MAOA, ABCA8, SLAMF8, IGSF9, LRG1, FCN1, CCL20, ABHD6, TMEM45A, ANKRD22, FOSB, CXCL5, GJA1, SLC5A11

Column: SupplementaryFile2.xlsx-Table_S2-Table_S2_MM_and_GS_of_green_module_genes_in_WGCNA
Genes (415): GADD45B, CSF3R, PROK2, IDO1, TFPI2, LILRB1, LILRA5, PIK3AP1, CSRNP1, KLHL13, GBP4, EBI3, CXCL10, RSAD2, MAP3K8, CSF2RA, LAIR1, CYTIP, TNFRSF9, TCIRG1, FST, THEMIS2, APOL2, SIRPB1, LCP2, SOCS1, RGS2, SRGN, LAT2, GRINA, TNFAIP3, SLC39A8, AIF1, NRCAM, IL4I1, CSF3, ITPRIP, ADGRE3, CYP27B1, SLAMF8, LRG1, CXCR1, TMEM154, CD55, CD14, IL1RAP, NPL, LAMP3, XAF1, ITGB2, NCF4, LILRA1, TMEM165, FGR, MCEMP1, RNF24, TNFSF13B, PSMB9, MUCL1, IL13RA2, VNN2, MMP1, CMKLR1, PELI1, HCK, IL18BP, DEPTOR, CXCL2, CCL18, PARP8, ADM, WARS1, MICB, TRIM25, CXCL6, SEC14L1, CSTA, IDO2, C5AR1, ISG20, PLAU, CCR1, F5, TRAF1, EPSTI1, VANGL2, OAS2, IFIT2, SLC7A5, CACNA2D3, KYNU, S100A9, CMTM6, TREM1, IL1B, PTGS2, MS4A14, NLRP3, CSF2RB, CXCL16, NLRC4, MX2, TYMP, CXCR2, IL1A, MNDA, CCR3, CCL4, SP110, RIPK2, CD80, CMTM2, RGL4, DENND3, BASP1, MAFF, SOD2, PLXNC1, BCL6, S100A3, CLEC7A, CAPG, SLA, TLR1, SUCNR1, BTN3A3, GCH1, CD83, NFKBIZ, SAMD9, DOK3, DSE, LCP1, NAMPT, LYN, KRT23, HS3ST3B1, IFNG, FPR1, SPP1, TNFRSF1B, CYP24A1, MYO1G, AQP9, ACOD1, LIMK2, EHD1, P2RY13, BHLHE40, CREM, CTSS, CEBPB, GBP2, DCUN1D3, LILRA2, PRF1, STAT1, IL1R2, IL26, IL18RAP, DRAM1, FCGR2B, PARP14, TLR4, GPR65, FPR3, LRRK2, BMAL2, SERPINB8, SLC7A11, AREG, APOL1, C9orf72, RGS18, KMO, PMAIP1, NRG1, DOCK4, ICAM3, NOD2, ERFE, GNLY, P2RX7, HCAR3, TYROBP, DUSP4, FFAR2, BATF, UPP1, APOL3, SNX20, IL3RA, SLC15A3, CXCL9, PFKFB3, ADGRE2, RILPL2, TLR6, PHACTR1, TRIM69, SLC2A6, DAPP1, SPHK1, JAK2, TNFAIP6, IFI44L, CFP, ALPL, PREX1, SALL1, CD300A, CD300LF, ANKRD22, IRF7, FCGR2A, PLAUR, CD274, KANK1, ALDH5A1, IFI44, TNFAIP2, QPCT, DIO2, SELL, PLSCR1, LILRB3, TIFA, SLC25A37, CXCL1, OAS3, IL18R1, PTAFR, IL2RA, OSGIN2, LAP3, HAVCR2, IL24, CXCL3, DUSP6, SERPINB9, TSPAN7, DDX60, SLAMF7, LILRA3, CHST11, S100A12, GBP1, HBEGF, SYBU, TNF, ZNF267, MREG, CLEC2B, CREB5, IVNS1ABP, MLKL, OLR1, PLA2G7, ADAM19, COL7A1, FCGR1A, IRAK2, ISG15, MMP9, IL12RB1, KCNJ2, PARP9, GZMB, CFLAR, LY96, HAPLN3, CLEC4D, CTSL, GM2A, AMPD3, SNX10, G0S2, PILRA, CXCL8, IRAK3, JUNB, CLEC12A, OSM, ACSL1, NLRC5, BATF2, MMP19, RNF213, FCN1, TLR2, SERPINE1, ICAM1, NDP, SLAMF1, DDX60L, TAGAP, ASPHD2, SLC2A3, TAP2, SLC43A3, MYO1F, THRB, CD86, ADAM8, RNF144B, SELPLG, MX1, SERPINB2, TRIB1, RNF149, MMP12, CXCL11, IL6, MMP3, MMP10, STC1, BCL2A1, AOAH, LILRB4, RNF19B, NFE2, ZNF704, CST7, STX11, TNFRSF11B, HSD11B1, PI3, TRIM22, TNIP3, TMT1A, NR4A3, PLEK, GPR84, SOCS3, CALHM6, IFIT3, SH2B3, ZBP1, CXCL5, CYRIA, IGFLR1, STRIP2, DUSP1, SLC16A6, ALOX5AP, ZFP36, PDCD1LG2, JAML, PPIF, ITGAM, RHBDF2, IGSF6, TLR8, TMEM71, PDE3A, ADGRE1, NFKBIA, GBP5, RHOH, BIN2, CLEC4E, S100A8, RTP4, SIRPA, PADI4, IL1RN, TAP1, NINJ1, CCL22, STAT4, ITGAX, ALOX5, PDE4B, PPP1R15A, ADGRG3, LYST, HSPA6, GCA, WNT5A, PSTPIP2, CCR5, FBXO6, RAB3B, IL12RB2, CD69, CYTH4, IRF1, BAZ1A, LILRB2, EMILIN2, RIPOR2, FCER1G, PIK3R5, GLT1D1, FOXP2, NKG7, SAMD9L, CHI3L1, PLK3, CNTN4, GNA15, LST1, INHBA, ICOS, CLEC5A, CEMIP, FPR2, C3AR1, CLEC4A, SAMSN1, GPR137B, DYSF, NCF2, AKR1B1, LITAF

Column: SupplementaryFile2.xlsx-Table_S4-Table_S4_List_of_key_genes_identified_by_the_Optimal_Model_Ridge_algorithm
Genes (96): SELL, DUSP4, CMTM2, NFKBIZ, CXCL6, GBP1, NCF2, IRAK3, MNDA, S100A9, SLAMF8, CHI3L1, PDE4B, SLAMF7, ACSL1, FCGR2A, SERPINB9, PROK2, WARS1, FPR1, LAMP3, ASPHD2, NAMPT, CLEC4A, S100A8, CSF3R, CXCL11, MMP1, IL13RA2, LY96, NR4A3, CXCL9, GZMB, C5AR1, CXCL2, CLEC4E, PFKFB3, TNFAIP6, FCN1, MMP3, PTGS2, AREG, FGR, SLC7A5, CCL4, PLA2G7, LRG1, BASP1, LILRA5, SOCS3, CALHM6, IL1RN, STAT1, PLAU, BCL2A1, IL1R2, CD55, CXCR2, G0S2, CXCL1, SLC7A11, IDO1, SOD2, SAMD9L, CXCL3, ANKRD22, INHBA, CXCL5, TFPI2, CD274, SERPINE1, IL6, IGSF6, LITAF, AQP9, FPR2, GBP5, ADM, VNN2, SPP1, GBP4, TNFSF13B, ADGRE2, IL1B, MMP10, TLR8, TREM1, WNT5A, S100A12, NLRC5, SLC2A3, PI3, CXCL10, MMP12, PLAUR, IL1A
